Paper: PMC5777349
Gene lists read by software from the paper's tables and supplementary files (Rummagene). Names were converted to human gene symbols, whatever the organism studied; row order is not kept.

Column: v1.xml-Table_1-Gene_symbol
Genes (5): APLN, CCL2, EIF4H, IL6ST, RPS6KB1
